Source: Rummagene, which extracts columns of genes from supplementary tables. Genes are given as human symbols even where the study used another organism, and not in the table's order.

Genes (19): ACKR2, C12orf57, C2, C3, C4A, C5, C6, C7, C9, CD80, CENPX, DIO2, DIO3, ENPP3, MAB21L3, NDUFA2, PLEKHM1, UBA7, USE1
Column: 41598_2020_80352_MOESM3_ESM.xlsx-BstLF_RawData_Fig1A-Well
Caption: Numeric raw data for the amplification curves is provided in Table **S1**  Supplementary Dataset

Genes (10): ACKR2, ATP5PF, BAG6, C3, C6, CLIC1, DIO3, F3, HMX1, TWF1
Column: 41598_2020_80352_MOESM3_ESM.xlsx-RTX_RawData_Fig2A-Well
Caption: Numeric raw data for the amplification curves is provided in Table **S1**  Supplementary Dataset

Paper: PMC7815738
